Gene lists read by software from the paper's tables and supplementary files (Rummagene). Names were converted to human gene symbols, whatever the organism studied; row order is not kept.

Genes (37): C1R, ADGRA2, COL8A1, BGN, FSTL1, EFEMP2, DPYSL3, TMEM47, OLFML1, C1S, ELN, PDGFRB, SCARF2, ANTXR1, FBXL7, AXL, SYT11, SERPING1, IGFBP7, SYDE1, GGT5, TMEM204, MDFIC, TIMP2, TUBB6, LBH, CMTM3, AEBP1, LRRC32, TGFB1I1, CAVIN1, KIRREL1, RFTN1, LUM, LTBP2, MXRA8, DCN
Column: Supplementary_Data4.xlsx-Table_S3_GO_enrichment_analysi-Table_SIII_Gene_ontology_enrichment_analysis_of_the_co-expressed_mRNA
Caption: a result of CENPK alteration, were screened using the threshold of absolute Pearson's r>0.6 (**Table SIII**)  Supporting Data

Genes (37): ANTXR1, COL8A1, LBH, SYT11, LTBP2, SYDE1, IGFBP7, SCARF2, RFTN1, TMEM47, EFEMP2, TIMP2, LUM, KIRREL1, OLFML1, SERPING1, BGN, C1R, DCN, PDGFRB, TGFB1I1, FBXL7, ADGRA2, ELN, LRRC32, MDFIC, GGT5, FSTL1, GLIS2, TUBB6, TMEM204, C1S, CAVIN1, AXL, DPYSL3, AEBP1, CMTM3
Column: Supplementary_Data4.xlsx-Table_S3_GO_enrichment_analysi-Unnamed_1
Caption: a result of CENPK alteration, were screened using the threshold of absolute Pearson's r>0.6 (**Table SIII**)  Supporting Data

Paper: PMC7400917
